Paper: PMC2820454
Gene lists read by software from the paper's tables and supplementary files (Rummagene). Names were converted to human gene symbols, whatever the organism studied; row order is not kept.

Column: 1471-2164-11-14.nxml--Gene
Caption: B - see Fig. 2 was strongly supported in GTR and mtREV analyses (Table **3**)  Support values from the various analyses for nodes A-M as indicated in Fig. 2MLMLTNMLBMBPBPBCPBM
Genes (11): MT-ND3 MT-ND6 MT-ND4 MT-ND4L MT-ND1 MT-ATP6 C2 MT-ND5 MT-CYB MT-ATP8 MT-ND2
